Paper: PMC12604038 (part 2 of 4)
Gene lists read by software from the paper's tables and supplementary files (Rummagene). Names were converted to human gene symbols, whatever the organism studied; row order is not kept.

Column: pr5c00597_si_002.xlsx-Table_S4-Unnamed_23
Genes (568): GAPDH, KIF23, CCT5, HNRNPL, MGST1, MMP15, MICA, DDX18, SEMA3B, RBBP7, EEF2, AIMP2, IGSF1, CD151, IRS1, PCDH7, LARS1, INF2, GOLGA2, TAGLN2, PGAM5, MGRN1, SORT1, CS, SBSN, TMEM132A, ITGB4, DDX24, PSMA2, PTPRG, C1QBP, CAV1, IPO5, SF3B1, CD44, HSPH1, CD276, ITGA2, PVR, HSPB1, SLC44A2, SEMG2, MST1R, STIP1, MDH2, MATR3, PYCR3, LRRC8A, ACLY, VASN, RDX, TACSTD2, SNRPD3, DNAJA2, NUMA1, STXBP3, PCDHB16, ST14, CD9, STEAP3, PRKCD, CA12, IPO7, NECTIN3, EPHA2, RUVBL1, APP, S100A8, AP2A1, EPHB4, SUSD2, FLNB, HEATR6, RARS1, HDAC1, SNRPD2, SRPRB, VDAC3, ENTPD2, MDK, CAND1, TMEM26, THBS1, AIMP1, VAV2, CD46, MAP4, MBOAT7, ERBB2, EEF1D, SND1, PTDSS1, TUBB4B, SYNCRIP, RTCB, XRCC6, SLC16A1, SLC7A1, PRPF8, DDOST, SLC6A14, PRSS23, SMC4, PCDH1, DCTN1, PTK7, MAGED2, SLC16A7, HLA-C, ABCC1, CPT1A, MYO1B, SEMA4D, CNNM3, PTGFRN, HCFC1, PRMT1, SEMA6A, SLC12A2, RPS24, UBA1, EPHB3, PKP1, CCT2, NPNT, SERPINB12, RPA1, SYT1, FBP1, ADAM15, GPC4, BASP1, DHCR7, DDR1, NOTCH3, JUP, XPO1, LPAR2, ATP1B3, APLP2, FAT1, FAM171B, SDC1, DCBLD2, EPHA4, PTPRF, KPRP, RPL7, SLC26A6, ANO6, CASP14, SMARCA5, GTPBP4, TMPO, RAB10, ABCE1, PFKP, DNM2, ANXA5, BRIP1, CEMIP2, LRP1, SLC39A6, CSNK2B, CD59, ATP1B1, ADGRG1, P4HB, PRRT3, AP2M1, F11R, RPLP1, FAS, COL18A1, XRCC5, RPN2, BSG, ZNF217, RPS23, FREM2, GNA13, HSPA8, ERBB3, NECTIN4, MYORG, MPZL1, SLC9A1, ADGRG6, EIF3A, ERBB4, PRNP, ITGA3, SLC3A2, LMNB1, CYFIP1, SYPL1, LSR, PSMC1, CIAPIN1, CLPX, IGSF8, ANXA4, ITFG1, PTPN2, BTN2A1, PODXL, CD55, SURF4, SLC7A5, RTN4RL1, COPB2, NOP56, NMD3, KITLG, GANAB, BCAP31, BMPR2, ADAM10, MICB, SLC25A1, HNRNPA3, CPM, ARGLU1, SMC1A, IGF1R, SLITRK6, VAPA, DCD, SEMA4B, IPO4, RPLP2, GNAI2, PCCB, ATXN2L, GLG1, ADAM22, IMPDH2, DSC1, PRPF6, LTBR, EIF4G1, CALCR, ESYT2, SRSF7, MUC1, SDC4, PCNA, NOTCH2, PTBP1, CADM4, GSPT1, RPL23, CELSR1, PRDX6, GAPVD1, PGAP6, HSP90AB1, TUFM, STT3B, BCAM, PTPRJ, CSE1L, DCXR, MCM5, PLXNB1, KPNB1, ITGA6, TRIM28, PLXDC2, CTPS1, FKBP4, MRC2, MCM3, ASPRV1, L1CAM, SLC5A6, MTCH2, GCN1, CANX, NME1, IL1RAP, LAMC1, SLC25A13, SDK1, TRPM4, KIF5B, TLR2, ADAM9, NEO1, SACK1H, LDLR, FGFRL1, NRCAM, TFRC, CD99, PCDH10, SERPINH1, ELAPOR1, DAG1, CD99L2, PAICS, ITGB6, HYOU1, CLDN3, RER1, SLC2A1, ICAM1, RUVBL2, DNASE1L1, EPHA7, OCLN, SQSTM1, ITGB5, DSP, GPC6, HNRNPF, G3BP1, TPBG, B2M, PTPRU, PCCA, SEMA4C, RET, CLU, HSP90AA1, AP1G1, ULBP3, STOM, HUWE1, CADM1, ADGRL1, ARG1, NOP2, FGFR4, TECR, NCAM2, SULF2, RTN4, SCARB1, CPNE3, CLTC, RAD21, ITGAV, HSP90B1, GNAS, ITGA5, IL10RB, LTBP1, CNNM4, NOTCH1, AMIGO2, CCT7, RPL24, UBE2Z, MFGE8, PODXL2, IGSF3, ATP2A3, ECE1, CCN1, FLNA, SLC16A3, HSPE1, IFNAR1, RPS6, MYOF, DEK, SLC1A5, CDH1, NOP58, NPDC1, ISOC1, RPS27, EFNB1, LAMB2, DCBLD1, GFPT1, SIGIRR, ATP2B1, SCRIB, FAM234A, CNNM2, BLMH, CDSN, NECTIN2, LRPPRC, LRRC59, AP2B1, ITGB1, AP3B1, SLC25A24, DSG2, RPL36AL, C1QTNF3, IL13RA1, ATRN, LPCAT1, ITM2B, NPTN, PRDX4, SF3B3, AMIGO1, EPHA1, CD47, FLRT3, PLXNA3, ERP29, PDCD6IP, FZD2, RAB21, LGALS1, NTN1, EPCAM, SLC39A14, GPC1, SLC7A2, EFNB2, SLC38A2, SDK2, NECTIN1, CCDC47, HNRNPUL1, TOP1, GFRA1, LGALS3, SFXN2, CELSR2, LAMA5, EIF2S2, THSD4, EMB, THEM6, RPN1, CTNND1, SLC39A10, SEMA3D, ACACA, CD58, TUBB, KPNA2, TCAF2, LGALS7, DARS1, NT5E, NRP1, CCT4, CD81, GMPS, TSPAN15, NCCRP1, ATP1A1, PROM2, NHERF1, RPL12, GNAI3, TNFRSF1A, CKAP4, PSAP, PDIA6, TMEM263, NAT10, PCDHGC3, IFNGR1, DIP2B, UPF1, PTPRS, GDF15, SLC4A7, CHD4, TMEM9, HYAL2, FZD6, RPL10, CDH3, SEZ6L2, PTPRK, IL6ST, CDC50A, SLC29A1, TIMP3, AGRN, TLN1, INSR, SEC16A, EPHB2, DDX1, FASN, SNRPD1, NPM1, DHX15, GTF2I, FIBCD1, S100A10, SMPDL3B, SULF1, EEF1G, TRIM33, CD109, DSG1, UBR4, ROBO1, SLC25A3, ACACB, HSD17B10, SEMA3F, ENPP1, HADHA, IDH2, CLSTN2, M6PR, HADHB, ADAMTS19, DYNC1H1, TUBB8, GNB1, HLA-A, SLC38A1, LNPEP, SPINT1, CCT3, PLXNA1, PSMA7, SLC44A1, PRDX1, EPRS1, TPM3, SLC35B2, CERS2, CTNNA1, RPS27A, IGF2R, CORO1B, KDELR2, TGM3, VAPB, PLXNB2, SYNGR2, S100A13, CTNNB1, ESYT1, ALCAM, PLXND1, MCM6, FAM120A, SDCBP, CACYBP, RELL1, COPA, TRIM25, HSPA5, ATP2A2, IL17RA, ANXA7, GART, VANGL1, HTRA1, ADAM17, IARS1, PSMA6, PDIA4, PCDHGB5, PIEZO1, SEMA3C, GNB2, SPRR1A, AGR2, PCMT1, PYGB

Column: pr5c00597_si_002.xlsx-Table_S5-Unnamed_23
Genes (599): SURF4, LGALS1, CD44, ESYT1, EIF5B, HDLBP, HLA-C, PELO, CCT5, TMPO, SLC2A1, LTBP1, RPLP1, DHX29, LSR, LRRFIP1, COPB1, CKAP4, DARS1, USP3, GNAS, EPHB2, CTNND1, ISOC1, SF3B5, PVR, ATP2B1, PCDHB16, TXN, ADGRG6, NPM1, ATP2A2, BSG, SDK2, AARS1, CTTN, HSPH1, CD59, PODXL, DCXR, NSUN2, AP2A1, RTN4RL1, DDB1, EPHB3, PRPF6, LRRC59, DDX18, FASN, CIAPIN1, NCAM2, VANGL1, DEK, NOTCH2, CPT1A, HNRNPM, AGR2, SULF1, TUBB8, HNRNPL, ENTPD2, SF3B2, EPHA2, EIF3B, ZNF326, CDC37, IGSF3, EIF3A, STXBP3, CPNE3, ITGB5, GDF15, BRIP1, RNF114, EIF4G1, FBP1, CTNNB1, RBM25, PARP1, STIP1, PRDX6, HNRNPF, SEMA3F, HSPE1, GEMIN5, PTPRJ, EPHA1, USP9X, PRMT1, CD99, MICB, ANO6, XRCC6, AP3B1, GPC6, ZC3H18, EFNB2, RPL10, DNAAF5, ICAM1, SORT1, HADHB, MMP15, CSDE1, RPS6KB1, ILF3, PAPSS2, RAB21, GPD2, SAFB, MCM6, LAMA5, NAMPT, PCMTD2, SLC44A1, RABGAP1, SF3B1, AP3D1, DDX24, PYGB, PSMB1, RDX, PODXL2, C1QBP, BCAP31, TUBB4B, MAP4, STOM, IFNAR1, TFRC, UNC45A, RPS23, SERPINH1, ITGA2, FLRT3, L1CAM, SFXN2, ADAMTS19, PTPRG, GNAI2, PDCD6IP, ADAR, PCDH1, CCT3, INF2, ITGA3, GPC4, SFPQ, NME1, HSPBP1, PAK2, SF3B3, TPM4, CPSF7, PSMB2, MKI67, DSTN, CNBP, FLNA, TUBA1B, PSMD6, S100A10, SRP72, SEMA4C, SF3B6, PURA, ABCF1, MUC1, ADAM22, SEC16A, ITGB1, HSP90B1, PTPRF, PLXND1, AIP, LMNB1, CEMIP2, GATA3, NOTCH3, KPRP, EPHB4, KIF5B, CELSR1, NCAPG, STAT1, ATP5F1B, DNAJA2, ACLY, HYOU1, LARS1, PDIA4, ECPAS, NUMA1, PSME1, EFNB1, CALCR, USP10, ESYT2, RPL19, AP2B1, UGP2, IDH2, ROBO1, ATP1B3, NECTIN2, CSE1L, SDC1, COPA, NT5E, PABPC1, DAG1, EPRS1, FAM234A, F11R, PRDX4, NOP58, SPINT1, COMT, TLR2, NOP2, PSMB6, TNPO1, PTGFRN, DSG1, MFGE8, TLN1, NEO1, CAD, SPTLC2, CELSR2, CDH1, GNB2, SLC25A13, CD46, CSNK2B, MTCH2, SNRNP200, SLC12A2, GTPBP4, INSR, SRRM1, CCT8, BAZ1B, TPBG, SLC3A2, SQSTM1, PDIA6, FLNB, SEC22B, THRAP3, HNRNPK, VDAC2, HSPA5, FREM2, EEF2, GFRA1, ZNF217, GNA13, MYOF, LDLR, DNM2, TCP1, ATAD2, PPM1G, RTCB, KHDRBS1, CLU, TMEM132A, SULF2, RPN1, SRPRB, ARGLU1, PCYT1A, TOP2B, EIF4A3, FAM120A, NRCAM, DDX21, RPS3A, CACYBP, SLC7A2, PLXNA1, SPCS2, HNRNPUL1, PRSS23, CDH3, SHTN1, TUBB, CADM1, MATR3, RPL17, ADGRL1, PSMC5, ADAM15, RPN2, PRRT3, RFC3, BCLAF1, CCAR2, CCT2, DNMT1, HNRNPU, MICA, FKBP4, NRP1, DNASE1L1, DDX5, UBE2Z, NMD3, EEF1G, SPOUT1, RAP1A, ENPP1, CLDN3, ATP1B1, HLA-A, RPS24, SLC7A5, PGAM5, ATL3, IGF2R, ITGB4, FZD6, PFKP, NPNT, KLC1, RPL7, PTPN1, ADGRG1, MYBBP1A, DYNLL1, TOP1, CANX, NANS, TUBB3, DHCR7, RPL24, BLMH, DCTN1, SLC16A2, RET, M6PR, IL1RAP, CKAP5, SLC1A5, HDAC1, GLG1, GMPS, RAB10, SEMA4B, AIMP2, SEZ6L2, IPO5, PYCR3, CAST, SMC1A, GFPT1, POGZ, SLC25A1, TARDBP, SND1, CD276, CD109, MAGED2, RTN4, ULBP3, SLC38A1, SDC4, LNPEP, NAT10, KEAP1, PTPRU, EFTUD2, IGSF8, SPTLC1, PRPF8, HEATR6, RPL36AL, SLC9A1, ERBB4, RIF1, XPO5, GAPDH, DCBLD2, SACK1H, RRP12, SLC39A10, SLC44A2, PREX1, DHX15, TRIM25, RPA1, SEMA3B, RPL37A, MPZL1, TSPAN15, PSMA3, MYO1B, MBOAT7, AIMP1, AP3M1, NUBP1, CD55, FANCI, LAMB2, PSMB3, PSMA7, GCN1, CAND1, DNAJC7, LAS1L, ILF2, MYORG, IRS1, VAPB, PSMA6, CTPS1, SDK1, HCFC1, IGF1R, EPCAM, GART, RPS27, SNRPD2, CD151, SLC25A3, DSG2, SLC39A6, NHERF1, PCDHGB5, ALCAM, JUP, BCAM, ITGA6, DDR1, DIP2B, LTBR, MRC2, TPM3, SMPDL3B, LARP1, PCBP1, PLXNB2, BAG6, TRIM33, ITGA5, LMNA, PPP1R12A, AGRN, IGSF1, RPS2, CPM, ELOB, NECTIN1, HTATSF1, GNAI3, FAS, KPNB1, RTRAF, PTPRK, LPCAT1, ATP1A1, RER1, THBS1, KHSRP, ELAPOR1, ST14, NPLOC4, CTNNA1, SEMA3C, CHD4, SLC16A1, TGM3, RARS1, ADNP, RPL23, GTF2I, CCT4, COPB2, MCM3, BTN2A1, AMIGO2, NCCRP1, PPP2R1A, PTPRS, VAPA, TRAF2, SERBP1, ALDOC, AP1B1, SLC16A3, ADAM17, CYFIP1, ITGAV, PTK7, SQOR, RBBP7, TACSTD2, RPS11, PTBP1, BRAT1, PCMT1, HSP90AA1, ACACA, HNRNPA3, SLC6A14, TOMM70, TBCD, CCN1, IPO7, TECR, RPS6, HSPB1, MIF, PDS5A, STT3B, TAGLN2, THEM6, SYNCRIP, ARCN1, IPO4, BOLA2, PSMB5, SLC25A24, ERBB2, PRKDC, CHMP1A, ADAM10, ECE1, EEF1D, EPHA7, VDAC3, EPHA4, THSD4, GANAB, LRPAP1, WRNIP1, DCBLD1, HSPA8, PAICS, ELOC, SLC16A7, CA12, LAMC1, GPC1, DYNC1H1, AP2M1, NPTN, NR2F2, VAV2, SLITRK6, XPO1, ERBB3, PDS5B, TRAFD1, ADAM9, GAPVD1, ATP2A3, GTF3C1, NECTIN4, HADHA, XRCC5, SMARCA5, STEAP3, CCDC47, HUWE1, PCMTD1, HSP90AB1, RPS27A, NOP56, KDELR2, TRIM28, ATXN2L, CD9, NPDC1, PRNP, SCARB1, PCDH7, UBA1, SNRPD1, STARD10, BASP1, KPNA2, EIF2S2, PGLS, SMC4, S100A8, CLTC, RTF2, PSMA2, PRMT5, CCT7, B2M, HNRNPC, CLPX, SEMA4D, ERP29, IARS1, CNNM4

Column: pr5c00597_si_002.xlsx-Table_S7-Unnamed_32
Genes (1167): S100A14, BMPR2, PSMA6, SEMA4C, RTCB, CCT7, RPL21, PPP1R12A, HSPD1, KEAP1, LRRFIP1, PLXND1, CXCL16, ITGAV, SPINT2, LYZ, APOB, CLDND1, PSMB5, CALCR, SCYL1, TOP1, AIP, GSN, PODXL, LAMC1, ACTR2, VDAC1, RPL28, DDOST, PPP2R1A, GOLGA2, CD59, CADM4, NOP2, RPS28, SEC61B, VAV2, ZNF217, SQSTM1, PRMT6, YWHAB, DNAJA2, IL13RA1, LAMA5, ILF3, HMGB2, FASN, CORO1C, NIBAN2, MBOAT7, LUC7L3, SPRR1A, CTNNA1, HAL, CALR, DUT, HSPH1, CAD, EPHB2, CANX, PSMB4, PCDHGB5, MRC2, THBS1, SFPQ, SLC19A1, DHX9, SDC4, SPOUT1, PLXNA1, GATA3, NUCLEOLIN, ADAM10, CD9, PYCR3, DNAJC7, CPSF6, LDHA, GSPT1, RPL5, COPG1, TRIM25, GNA13, ESYT1, TPBG, H1-2, SLC7A1, PDS5A, PTPRS, TSPAN15, DSG2, MCM4, RPL3, TFRC, IPO4, SLC6A14, PDE4DIP, RPLP2, IGSF3, SEMA4A, MYL6, TMX1, ZNF326, RABL6, EPRS1, PRRC2C, SLC39A6, TIMP3, RPL32, CSDE1, H3-3A, TPX2, EEF2, CTSD, PSMC1, B2M, NUDT21, SDK2, HLA-C, CREBBP, ITGB6, SRSF3, IPO5, CTNND1, PTBP3, DCD, ITGA3, SNRPD3, TXN, HSPA9, VANGL1, MCM7, SEC16A, CCT8, CD99, ALCAM, TUBB4B, VDAC2, FLRT3, AP3D1, PURA, NCBP2AS2, TGM3, DIAPH1, ABCF1, RPL37A, SLC25A1, FBXO22, ECE1, LDLR, SNRPD2, IGSF8, SPINT1, MYO1B, ARL6IP5, PRKCD, RDX, LRP1, NECTIN1, RPL31, RPL7A, CELSR2, IL1RAP, PRKDC, LARP1, RAB21, TNPO1, EMB, DNAJB11, RPS14, PGK1, VLDLR, UQCRC2, RPS3A, MYO1D, KLC1, TRMT1L, IMPDH2, EPHA1, EFNB2, PRDX4, GNAI3, SUPT16H, CSE1L, STARD10, SCUBE2, CD99L2, TRAP1, SLC25A5, TPR, CD151, LGALS3, BAZ1B, EPHA7, H1-0, RPL10, PABPC1, PDIA4, CCT4, ADGRG6, EEF1D, MKI67, ATRN, PRSS8, VDAC3, RAB13, CNNM3, NME1, CALML5, SRP72, ARPC1B, HDLBP, AP3M1, FBP1, SF1, AP1B1, GCN1, RPL19, BTN2A1, DOLPP1, PLPP2, RPL13, SLC26A6, TMEM164, SLC39A14, COL5A1, SF3A1, ATL3, UBA1, SLC12A2, EFTUD2, TLN1, CBX3, DSP, FKBP4, GART, ETF1, CLTC, DDX17, CRKL, GLG1, SEC22B, ADGRG1, YWHAQ, POLR2A, RPSA, RPS17, CLPTM1, SLC25A13, LRPAP1, SLC4A7, MCCC2, ATP2B1, SAFB, ARCN1, AGRN, STOM, RBBP7, MYO6, JUP, COL18A1, TXNDC5, RPS6KB1, CD63, SLC16A2, CAV1, PPP6R3, MST1R, CDH3, DLD, ULBP3, MTCH2, CNNM4, UGGT1, SLC1A4, OGFR, RPS3, SEMA6A, PSMD3, SMARCA5, HUWE1, PFKP, KPRP, CELSR1, IRS1, STXBP3, IFNAR1, TOMM70, RPL34, RPS4X, PODXL2, TOR1AIP1, DDR1, PSMC5, ALYREF, SLC35E1, SLC44A2, PCCB, IL6ST, ECHS1, MICA, TNPO3, ELAVL1, APLP2, GANAB, CYB561, PSMA5, RPL26, SLC5A6, SLC25A24, PCCA, RPS27, PRSS23, GFPT1, POP1, CNNM2, ENTPD2, LPCAT1, GPC6, C1QTNF3, RAB8A, KIFC1, ADAM17, LRPPRC, DSTN, EXOC4, RARS1, CCAR2, CLIC1, VCP, SMC4, C5AR2, GTPBP4, ASPRV1, CD81, KITLG, PSMB6, ARF5, RPS27A, LAMB2, COPB2, HTRA1, HNRNPU, RAP1A, CLU, PRDX2, HYOU1, USP32, MAGED2, EIF4A3, IGF1R, HNRNPA0, OSBPL8, UPF1, SF3B6, WRNIP1, RPS6, SLC27A4, ASS1, MFGE8, TCEAL4, PLXDC2, TK1, SND1, TMEM9, CSTB, USP10, NSUN2, TRIM28, MCM5, SMARCC2, EPHA4, RPL14, BOLA2, H4C1, FTSJ3, FLNA, THSD4, PLXNA3, CORO1B, RAB5C, EEF1B2, SYPL1, RAD21, ADNP, ACTB, GEMIN5, HACD2, HSP90AA1, TTYH3, NANS, PIEZO1, RBM39, ATP5F1B, MYH10, RUVBL1, MGST1, EPHB4, KIF5B, FZD1, MAP2K2, CDC50A, DHCR24, TBCD, P4HB, SNRPD1, CHD4, PTPRG, C1orf159, UBR4, EFHD2, SULF1, APP, NPTN, POGZ, TKT, TAGLN2, CAP1, NNT, BSG, NRCAM, NEO1, AHNAK, SF3B5, S100A9, RNH1, SPCS2, SIGIRR, RPL10A, NAALADL2, CCT3, TMEM33, PTPN1, NOP56, INSR, SLC1A5, LUC7L2, KARS1, HSPBP1, ESYT2, SRRT, NCAM2, PCNA, IFNGR1, NAT10, YWHAE, EIF4A1, DDX18, DCBLD2, RPL11, MYO1C, SLC25A3, TARDBP, DNAAF5, RPL36AL, CSRP1, SLC44A1, ACIN1, SLITRK4, TJP1, TLR2, PARP1, S100A8, FN1, SPTBN1, MTDH, LARS1, UNC45A, LSR, PVR, PRPF6, DNASE1L1, RPL30, CAPNS1, TECR, MYO18A, HSDL1, MYBBP1A, L1CAM, ZMIZ2, EIF2S1, EMD, EIF3A, MPZL1, RPL7, YWHAZ, RUVBL2, EIF5B, MATR3, TMEM63B, ALDOC, UGP2, CEMIP2, CD276, MARCKS, RAB18, LRRC8D, PAICS, GNB2, KLC2, RPS15A, LTBP1, ABCE1, HEATR6, PTPRF, PGAM5, DEK, ROBO1, DPM1, RPL23A, MCM3, PFN1, PSME1, CBR1, RPN1, AKAP1, S100A11, ITGA6, GNL3, TMPO, LPAR2, HSD17B4, FIBCD1, AP1G1, PARD6B, NONO, SLC3A2, MGRN1, PRDX6, SYNCRIP, EPHB3, PUF60, PPIB, SUSD2, PCMTD1, CALU, RAB7A, EPPK1, KIDINS220, POF1B, PCDHB16, HYAL2, SYT1, VMP1, RSL1D1, ACLY, RABGAP1, COPB1, FAS, RRBP1, HNRNPA2B1, SPTAN1, IARS1, ELOC, ANXA1, CCT5, HNRNPM, H3C15, ARGLU1, CACYBP, AIMP2, NT5E, ALDH18A1, NACA, SLC29A1, ARL6IP4, SLC27A3, AP2A1, DDB1, SMC1A, TMOD3, SERPINB12, MYO5C, PFKL, FZD2, HTATSF1, AIF1L, SURF4, ADAM15, EPB41L5, SLITRK6, RUFY1, MDK, SCARB1, SEMA3B, AP2B1, FBL, ARPC4, TUBB, SLC7A2, PCDH1, PPM1G, DDX23, MMP15, SERPINH1, ICOSLG, LNPEP, SEC31A, RPS19, CAND1, RPL36, SCRIB, CBX5, NPDC1, CAPN1, RER1, NPLOC4, DBN1, RPS15, CDC37, DARS1, SNRNP200, SRP68, UQCRC1, SF3B2, NUMA1, CAPZA1, RPS11, PRKAG1, SEMA4B, PCYT1A, CADM1, RHBDF1, SEMA3F, F11R, SRSF1, PSMB1, NPM1, GPC4, EPHA2, BASP1, RAN, RTN4R, HACD3, ADGRL2, DDX1, S100A16, SPTLC1, PSMD2, STT3B, CCT2, RAB5A, PSMA2, ERBB3, ZNF185, RPL27, ATP2A3, ATP1A1, RPL17, RPS20, ACACB, GMPS, MARK2, THRAP3, PHB1, MDH2, UHRF1, ATP5F1A, AMIGO1, ACACA, ATP1B1, NRP1, SDC2, RRP12, CLDN3, RTN4RL1, NOTCH2, PCDH7, RPL4, SDK1, PC, ERBB2, MAP4, ABCC1, PLEC, U2AF2, LAS1L, DNM2, RPL8, SLC38A1, PKM, RAB1B, LRRC59, LASP1, NPNT, ECPAS, ADAM22, DYNC1H1, DIP2B, ARPC3, NT5C2, RPS13, FAT1, GTF3C1, LGALS7, RPS24, HNRNPK, DSC1, BCAP31, C1QBP, ABCF2, FAM171B, HNRNPD, PTDSS1, SLC16A1, SRRM1, RNF114, NAGK, PTK7, FXYD3, SFN, OCIAD2, PRPF8, CFL1, PTRH2, HNRNPH2, MET, NCAPG, NTN1, RAB32, DDX42, HNRNPA3, DCTN2, CA12, ILF2, ANXA4, ACTN4, PHB2, DCTN1, ASMTL, RPS21, MYORG, RELA, MYOF, RPL27A, TPM3, RPN2, ENO1, SMC3, RPS25, BRAT1, ERBB4, H1-10, PREX1, HNRNPF, KPNB1, RPL18, MISP, FUBP1, PELO, XPO1, DDX21, SF3B3, FGFRL1, DNMT1, CCDC47, EEF1A2, TMEM132A, RPLP1, XRCC6, LAMC2, PRLR, HNRNPH1, SLC16A7, PURB, AP2S1, CCN1, PSMB3, MYH14, RPL35A, CTTN, ARG1, AP3B1, FAM120A, RAB14, PTGFRN, ELOB, CAST, ECH1, RBM25, ERP29, RPL13A, VAPA, CDK1, NMD3, FBXO6, RPL6, LMNB2, ALDOA, TUBB8, FREM2, UGDH, LRRC8A, EZR, IDI1, CIAPIN1, DSG1, SRSF7, SEMA4D, RPS12, CPT1A, U2AF1, PGLS, PTPRU, PRNP, ACTR3, AP2M1, FGFR4, HIP1R, ITM2B, XPOT, RFC3, SDCBP, EIF4G1, SLC35B2, NUBP1, PLXNB2, PDCD6IP, ICAM1, CPSF7, EPCAM, SDC1, CKMT1A, SLC16A3, GPR107, ARHGDIA, BCAM, SNRNP70, ANO6, SLC2A1, IL10RB, SFXN1, PGP, PPIC, PEF1, SEC23B, CYFIP1, KHDRBS1, HK1, STAT1, ATXN2L, SORT1, ABCA12, SERBP1, HSPA5, BRIP1, ATP5F1C, EEF1G, PPIA, PROM2, XPO5, OXSR1, MAPK3, SBSN, CTPS1, DNAJA1, MSH2, TRIP6, BAG3, RET, ISOC1, DDX27, TPM4, NRDC, PRMT1, LMNA, FUBP3, CKAP4, RBM15, DDX39A, NECTIN4, GLRX3, PDLIM7, ATAD2, RPS8, HSD17B10, RPS5, NPEPPS, CAT, DHX29, IPO7, CTNNB1, GAPVD1, RPL29, USP9X, KDM3B, INF2, PDIA6, S100A13, G6PD, AMIGO2, FZD7, TACSTD2, SMC2, PSMA7, RPS9, SLC38A2, IQGAP1, ARF4, PCBP2, KHSRP, GDF15, TMEM263, M6PR, S100A10, DDX24, RAI1, NCAPH, TOMM40, HDAC1, KDELR2, RPL9, HSPE1, YBX1, BAG6, TNFRSF10B, ZC3H18, TOMM22, LGALS1, H1-5, SF3B1, FLNB, PTPRJ, RTN4, MACROH2A1, IGSF1, COPA, SPTLC2, CD46, NR2F2, DCXR, ATP1B3, ADGRL1, CDIPT, TRAFD1, RPL12, ADAR, SLC25A11, MICB, GPD2, PKP1, RCC2, SAFB2, NOTCH1, ADAMTS19, AHCY, UFL1, CHMP1A, RPA1, TNFRSF1A, G3BP1, KIF2C, ARPC2, TUBB3, SSR4, HLCS, HP1BP3, GAPDH, PDIA3, PCDH10, PTBP1, HMCN1, NHERF1, CKAP5, DYNLL1, SMPDL3B, DLG1, AHSA1, ACTN1, TMED10, GNAS, USP7, ATP2A2, TPI1, STIP1, PRMT5, HNRNPC, OCLN, EDC4, TCAF2, CD55, FANCI, CD58, HSP90B1, AGR2, PRDX1, CAPZA2, ITGB5, LMNB1, DCBLD1, CERS2, SEMA3D, PSME2, PAPSS2, CAPZB, RPL15, HSPA8, SURF6, FABP5, RPL22, ST14, PDXDC1, CD44, PYGB, RPS2, MTHFD1, BUB3, RELL1, HLA-A, SEC61A1, SFXN2, GIPC1, MYH9, ITGB4, ZC3H15, LLGL2, EIF2S2, TUBA4A, CHCHD3, GALK1, CPM, ATP11C, EIF4B, ACVR1, PRRT3, PCMTD2, TRIM33, GNAI2, HCFC1, KRT18, GFRA1, TRAF2, TCP1, CPNE3, MCM2, NECTIN2, COX4I1, PRKCSH, TUBA1B, MCCC1, HSPB1, RPS18, AARS1, VASN, CD47, RPP30, PPP2R2A, ELAPOR1, SLC7A5, PSAP, CRIP2, KIF23, CCT6A, MAT2A, RTRAF, PTPN2, SLC39A10, XRCC5, LTBR, TMEM26, IL17RA, PPP1CA, NCCRP1, CD109, ITFG1, RPL24, PSMD6, GAK, RAE1, FAM234A, PSMB2, ANXA7, ADAM9, GTF2I, CLSTN2, RPL23, TRPM4, IMMT, SEMA3C, CASP14, SRP9, THEM6, SYNGR2, RAB10, DDX5, DDX6, ARF6, PDS5B, PCBP1, PGAP6, PRKACA, RPS7, HSP90AB1, PSMC2, SEZ6L2, VAPB, SPATS2L, PCMT1, TOP2B, MIF, DDX46, PSMA3, PCDHGC3, ITGB1, DERL1, PAK2, SHTN1, DAG1, EIF3B, CSNK2B, PTPRK, RPS16, CDH1, RACK1, NOP58, COMT, SRPRB, IGF2R, FZD6, USP3, EFNB1, DLST, YLPM1, ANXA6, CSNK2A2, SACK1H, ADRM1, PHF6, GPC1, RTF2, ARL1, SLC25A10, EIF3G, HNRNPL, GNB1, HNRNPUL1, MUC1, AIMP1, ANXA5, CNBP, STX4, ENPP1, RBM14, NECTIN3, SLC9A1, KPNA2, SULF2, TUFM, ITGA5, RIF1, STEAP3, ITGA2, SVIL, MCM6, RPS23, TUBA1C, BCLAF1, PLXNB1, DHX15, RPL18A, EIF3I, DHCR7, FUS, TCOF1, SLC25A6, NOTCH3

Column: pr5c00597_si_002.xlsx-Table_S8-Unnamed_6
Genes (1424): PYCR2, TRIP6, PSAP, EWSR1, SPCS2, RTN4, SNX5, RAB13, YWHAG, RPL18A, PC, NUMA1, CRIP2, ECPAS, NRCAM, PDE4DIP, RPL37A, GNL3, ST14, CC2D1A, DDX54, ISOC1, JAG1, RPLP1, TNFRSF1A, CASP14, SLC4A7, EPHA2, RPS23, BCLAF1, PSMB2, HK1, ATP1B3, LPAR2, CAPZB, FBP1, TGFB1, YWHAB, AURKA, KEAP1, GFM1, CDH3, CD44, KDELR2, YWHAE, NAT10, ARF5, YWHAZ, HSPA6, APLP2, CLDN3, DDX21, MTDH, COPB1, PAPSS2, KLRG2, RPL4, SF3B5, DARS2, SULF2, RAB5C, TKT, EZR, FAS, FZD7, RPL15, SCRIB, PCMTD1, DNAJA2, MMP15, HSPD1, SORT1, ITGAV, TUBB8, NCAM2, TSG101, PKM, SNRPD2, FZD6, MIF, ABCE1, TMED10, S100A10, SEMG2, ARPC5L, AMIGO1, SEC24B, ADAM9, SPAG9, RPL36, PSMB5, DPM1, SPTLC2, ZNF207, PRDX2, RIF1, NACA, PDS5B, TUFM, TRIM33, ASS1, AP2M1, PRDX6, DDR1, CDC5L, EHD1, ABCA12, SFPQ, MYO6, ICOSLG, WRNIP1, IL17RA, PA2G4, NCCRP1, DNM2, GPHN, SRSF3, SF3A2, DNAJB12, NRDC, PTPRG, EIF3A, B2M, ANXA5, TOMM40, EPCAM, ACACB, SEL1L, MAPK3, PSMB3, RBM15, ARPC1A, MACROH2A1, HMGB1, NUDT21, CCT2, DCD, SLC30A1, CAPZA1, ADAM15, NECTIN2, NOP16, CELSR2, SQOR, CELF1, SYT1, PCMTD2, SRSF7, LMNB2, IGFBP5, LUC7L2, KPRP, HDAC1, EIF3B, TARDBP, CTSD, SMOC2, PRSS8, ADGRL1, PHGDH, PSMC1, PRPF40A, HSP90B1, HYAL2, TMX1, RPP30, RPL36AL, CSDE1, MDH2, PPIB, DYNC1I2, MPZL1, PTPRS, MCM5, CAT, DSTN, GSK3B, ADGRL2, GOLGA2, FAM50A, GMPS, CXCL16, PTGFRN, U2AF2, RAD23B, VDAC2, SACK1B, ALDH18A1, NPNT, HSPA8, BLMH, SLC7A1, CACNG4, NSUN2, CEMIP2, SACK1H, SF3B1, PSMC2, GSPT1, SSR4, NARS1, ANK3, SLITRK6, CFL1, CAPZA2, SERPINB12, NOTCH2, RPL23, MLPH, ILF2, GLG1, DYNLL1, LAMB2, IGSF3, KIDINS220, AGR2, CLSTN2, NUBP2, PTPRE, VPS35, TUBB, SLC25A10, HTRA1, G6PD, MYO18A, DNASE1L1, CD81, RBM25, CA12, ESYT2, NELFE, PGAM1, PHB1, LRRFIP1, FH, IGF2R, RAE1, PCYT1A, PFDN2, TPI1, NOLC1, SLC6A14, ILF3, PTBP1, SULF1, CDH1, TPD52L2, DDX5, C1QTNF3, PRNP, FAM120A, MCCC1, EPS15, GNB1, MAGED2, LPCAT1, HSPA9, PRMT5, PGAP6, SMC3, ZNF326, GTF3C2, IL1RAP, CASK, SEMA3B, SEC61A1, NEO1, PGAM5, FASN, P4HB, PTPN2, EFTUD2, RPL14, STX4, UNC45A, EIF2S1, PSMA2, SURF6, RPSA, THEM6, GAPDH, SPTBN1, KIAA1549, BRIP1, NAMPT, THRAP3, HNRNPUL1, SYNCRIP, SLC26A6, CD47, GTF2I, SLC39A6, YBX1, IMMT, USP9X, RAP1A, AP3B1, PSME2, SYTL2, TRIP12, LUC7L, DIP2B, TOP2B, TNPO1, LDHA, IMPDH2, SPTAN1, PICALM, PLXNB2, ALDOA, TUBA1C, TGM3, TACSTD2, PPIG, PSMA6, PUS1, RPL28, NNT, NIBAN2, TXLNA, SART1, CSNK2A2, RPL11, SMC4, CPSF6, CKAP4, TMED2, RAB14, EEF1A2, HSD17B10, PARN, AARS1, SLC5A6, IPO9, SLC25A6, MFGE8, PCLAF, ACIN1, DDX27, CCN1, FLNA, PKP1, ATP2A2, TTYH3, NCBP1, DDX39A, TRMT1L, CCT3, CALML5, SEMA3F, KTN1, RPL7, LGALS1, GSN, NECTIN3, AP2A1, AGRN, PYGB, NUBP1, MICB, ENPP1, RAD21, CBX5, HSDL1, SVIL, STOM, MRC2, CD58, TRAP1, DDX24, C1QBP, SEC22B, FKBP4, POF1B, ITGA2, RBM39, ACACA, FABP5, CD151, IRS1, SEMA4C, DAG1, COPA, SEC61B, RUFY1, CALHM2, CLSTN1, SPATS2L, RPS7, FGFR4, RNH1, CCT5, BUB3, SEC16A, ARHGAP1, TPD52L1, RPL31, SLC2A1, RPS11, GTF3C1, HEATR6, HACD2, CNOT12, TMEM164, AP1G1, PNN, DNAJB11, ADAM17, PLXDC2, KPNB1, SLC25A11, MAT2A, F11R, ECHS1, HLA-A, HADHB, TCP1, ATIC, PRMT1, COX5A, MYO1D, RDX, PGP, SEMA6A, DIDO1, RPL27A, TIMP3, GCN1, CD9, SF1, NR2F2, PXDN, HSP90AB1, IL10RB, SYPL1, AIP, PTPRJ, CD59, HGS, IGSF1, IPO4, CCDC47, CCDC6, SDCBP, RPS16, SLC7A2, PSMC6, LRPPRC, RHBDF1, EIF5, SEMG1, SEC23B, SLC35B2, ARL6IP5, SLC44A2, ABCC1, CACYBP, NAPA, RPL21, VMP1, MGST1, CTCF, GAK, HMGB2, DLG1, ABCF2, FUBP1, EFNB2, ACLY, OXSR1, PFKM, LRPAP1, PPM1G, FLRT3, HNRNPH1, UGP2, PRDX1, CCT7, CS, RPS6KB1, RPL17, EPHB4, CDC42BPB, PLXND1, CNNM3, FBXO6, TFRC, SPTLC1, THBD, ABCA2, MGMT, DDX18, H4C1, RAB21, PSMD6, PSMA3, HNRNPD, FARSB, MTHFD1, EBP, LTBR, EPB41L5, USP14, ADGRG6, HSD17B4, DHCR24, ITGB1, DHCR7, GTPBP4, NHERF2, SCYL1, ARPC1B, SFXN1, GNA13, SEMA4B, PFKP, EIF4A3, ITGB5, PPP1CB, SIN3A, RPL10, PCBP1, MCM6, VCL, RAN, RPS27A, MCM4, HNRNPH2, SUPT16H, MSH6, CCT6A, NCAPG, NCKAP1, RABGAP1, CKAP5, RNF114, RCC2, DSG2, DHRS7B, CDSN, KIF4A, S100A13, STEAP3, YARS1, ICAM1, FGFR2, PYCR3, PSMC5, CPSF7, ADRM1, SAFB2, KITLG, SDC4, PAICS, KRT18, ITFG1, SEMA4D, CD109, PHF6, FLNB, KPNA2, FUBP3, PARD6B, EIF3J, L1CAM, CHERP, PRDX4, PLXNA1, H1-2, DDX6, ATP5F1B, DNAJA1, ATRX, ATXN2, SND1, HCFC1, CSNK2B, SLC25A13, GATA3, PTRH2, RUVBL1, TSPYL5, AHNAK, DUT, PSMB4, SLC29A1, HSPE1, RPS6, THOC2, LRRC8A, FAT1, MBOAT7, WDR47, STARD10, H1-5, STT3B, EDF1, MST1R, CREBBP, MYO1C, RPS20, STAT1, MGRN1, NUCB2, DNAJC2, PGLS, SEC24A, RPL8, GNPNAT1, IFNAR1, RTN4R, SPOUT1, SRRM1, ESYT1, CAPNS1, PELO, VAV2, GNAS, XRCC5, CANX, DSG1, HLA-C, EEF1E1, TPBG, CAPN1, UQCRC1, DDX39B, SLC25A3, ATP1B1, XPO1, RFC3, TPX2, GFPT1, PRRT3, SLC44A1, STIP1, S100A16, PREX1, NANS, S100A11, DENND4C, CLTB, ATAD3B, RPS12, LMNB1, CLPTM1, NUP93, PPIA, ECE1, MDK, PPL, ALDOC, CIAPIN1, MYADM, DDX17, NUP214, UBE2Z, HNRNPU, DNAAF5, SMC2, COPB2, CAV1, AP2S1, S100A9, DHX30, CALU, CELSR3, VASP, PROCR, BCAP31, TRIM25, ARF4, CMBL, CERS2, SLC16A3, EIF4G1, ITGA6, ELAVL1, PSMB1, HDLBP, PVR, PSMD2, LAMC1, PTPRU, U2AF1, MRPS7, ZC3H18, ELOB, PRKACA, RPS4X, FARSA, RPL5, RANBP1, LARP1, DSC1, WARS1, LARS1, ZNF638, TPR, GALK1, TOR1AIP1, HSPG2, CIT, SLITRK4, HNRNPA3, ECM1, RPN1, CLPX, PDCD6IP, FIBCD1, NPM1, USO1, CCT8, RPS18, DDX1, RAB32, EIF4E, NUMB, TMOD3, SCUBE2, RPL7A, CDK1, EPRS1, SLCO3A1, SRSF1, RPL10A, ERP29, PDXDC1, CLIC1, KLC2, SLC38A1, SDC2, VANGL1, LRP1, SRRM2, NOTCH1, PARP1, SCAMP2, RPL23A, RPLP2, CAND1, RPL24, OCLN, MYH9, CPM, UBE4A, SQSTM1, CD99, MAN1B1, AIMP1, ALCAM, EIF5B, PIEZO1, PTPRF, RPS14, ACTB, APP, SF3A3, MAP4, SUSD2, IARS2, MATR3, SLC39A14, DHX9, ATL3, SLC16A2, SF3B3, PSMC3, DAP3, DCBLD2, VCP, FKBP8, PODXL, C5AR2, RPL13, TRAF2, SLC25A24, EEFSEC, VASN, CD99L2, MCCC2, H1-10, PRRC2B, TRIM28, ITGA5, RARS1, YLPM1, FZD1, CTNNB1, USP32, MYH14, LNPEP, SLC38A2, IGSF8, EMB, CPT1A, ZNF185, GNB2, MARCKS, LYPD3, ELP1, IGSF9, MCM7, SLC1A4, GFRA1, PSMA5, HARS1, LGALS3, NCBP2AS2, GPC6, ARL1, LRRC59, ATP2A3, G3BP2, IDH2, GPD2, NONO, ERBB4, CLDND1, TSPAN15, SFN, PTK7, HSPB1, RRBP1, DHX15, ARHGDIA, EEF1B2, DDB1, LDLR, ADAR, NUDC, RPS21, ACTN1, HNRNPA0, SPINT2, AP2B1, CORO1B, PLXNB1, CSE1L, PRKAG1, TNPO3, SAFB, RPS2, EIF4A1, DDOST, ATXN2L, PCCA, TNFRSF10B, DIAPH1, SLC25A1, VGF, COL18A1, SLC3A2, HADHA, SEC23A, KPNA1, TMEM132A, AMIGO2, PRPF3, RPS8, HSPA5, DNM1L, TOMM70, RBBP7, PCBP2, CADM1, COMT, ATP1A1, OCIAD2, IGFBP4, PCDH1, LUC7L3, RPL19, HNRNPA2B1, PRKCD, AP3D1, AKT1, PURB, TPM4, ASCC3, RPS5, SHTN1, LAMC2, GIPC1, CDC42, VAPB, IGF1R, CAP1, LMNA, PRSS23, ERMP1, NOP56, MARK2, SF3B2, RAB5A, COPG1, XRCC6, CD276, PPP6R3, CAPRIN1, EIF4B, FAM171B, TXN, FGFRL1, STXBP3, DCBLD1, KPNA4, SLC27A4, PRKDC, SNRNP70, EIF2S2, RPS24, PPP1CA, DSC3, MICA, RACGAP1, GPR107, CTTN, AHCY, PTDSS1, SMARCA5, RBM10, MAP2K2, DSP, NCAPD2, MARCKSL1, IL6ST, PRRC2C, ADNP, ABAT, COX4I1, VARS1, PCDH7, VAPA, PRKCSH, YARS2, ATP6V1C1, ELAPOR1, DCTN1, PPFIA1, SLC9A1, RTCB, ADAM10, DNMT1, RAB1B, TCEAL4, PPA2, STMN1, ACVR1, OSBPL8, ANXA4, LYPD6B, CALR, NOP58, FKBP15, NTN1, ITM2B, PUF60, YTHDC1, FNDC10, ANXA6, BASP1, PSMD5, CLU, HM13, UGGT1, STT3A, SLC4A10, SLC39A10, TCF25, NUCLEOLIN, SMC1A, CLIC3, SMARCC2, SEMA3D, ABCF1, SYNGR2, RPL27, PFKL, OPA1, KIF5B, RPS15, NRP1, KDM3B, TUBB6, DHX29, PCCB, EPHA1, PDLIM7, HUWE1, SLC6A9, SEC31A, NHERF1, MEPCE, HP1BP3, IFNGR1, CHCHD3, NUP210, TLN1, RBM17, GPC4, ARCN1, IPO7, HYOU1, USP7, CLTC, KHSRP, SLC12A2, ANXA11, SERPINH1, TAGLN2, DOLPP1, EIF3I, TRIP13, RPL12, AIMP2, TJP2, SURF4, HACL2, VDAC1, ANO6, PTPRK, SMARCA4, YWHAQ, MAP2K1, RPS13, S100A14, SEC24C, DLD, CCT4, RPL18, PHB2, PSPC1, SRP68, LRRC47, SDK2, SHMT1, SDC1, RELL1, LAMA5, SNRPD3, NECTIN1, ATP5MF, TARS1, RACK1, ERP44, SFXN2, ATP5F1A, ASMTL, MYBBP1A, RPL9, PTPN23, H3C15, MISP, NT5C2, CTNNA1, TPM3, RPS28, THSD4, TMEM63B, RPS25, CHD4, PCMT1, SLC16A1, NPLOC4, MTA2, ACTR2, FAM234A, AIF1L, KLC1, AP3M1, TUBB3, RPL30, FREM2, NPTN, RPL32, SLC7A5, RPP38, ATAD2, EFNB1, TECR, DYNC1H1, FN1, OXR1, GART, SUB1, RABL6, RBM14, FZD2, ADGRG1, DECR1, MCM3, CNBP, TRAFD1, ENO1, CLCC1, ATP8B1, DCXR, EEF1G, HPRT1, ETF1, INF2, IPO5, SF3B6, NSF, EFHD2, DDX46, PSMD11, RPL3, EIF3G, HNRNPM, RPS9, RPS19, GDF15, LASP1, TSLIG3A, PRPF8, COPS2, NPDC1, SERBP1, PODXL2, ZC3H15, HDGF, LSR, AP1B1, BSG, TUBA1B, GNAI3, RUVBL2, COPE, ARPC4, RPL26, HNRNPF, CHMP1A, ITGB4, GANAB, PRMT6, OGFR, ARL6IP4, VDAC3, PRC1, PROM2, FTSJ3, PSMB6, PSME1, SLC35E1, MYOF, ANXA7, VLDLR, CAD, CALCR, GNAI2, TWF1, SRP72, BAG6, CBX3, SF3A1, PAK2, EEF1D, ADGRA3, TJP1, RAB8A, SRRT, SPRR1A, PRPF19, EMD, TK1, CADM4, H1-0, FBXO22, SHMT2, PAFAH1B3, PSMA7, AP1G2, CCAR2, PSMD9, ITGB8, MYORG, MYO1B, TCAF2, PPP2R1A, IARS1, PSMD3, HSD17B12, ZNF217, GEMIN5, XPO5, MKI67, CD55, PURA, ACTN4, NCOR2, NOTCH3, GTF3C3, SCARB1, HNRNPC, CRKL, PDIA4, MYH10, NAA15, EFNA1, RPL35, POGZ, EPHB3, ARF6, THUMPD3, ACTR3, SEMA3C, H3-3A, TMEM263, ARGLU1, SLC1A5, RPL29, RPL35A, SBSN, ITGB6, AHSA1, EPHA4, ATP5F1C, HSP90AA1, CTNND1, ANXA1, NDUFA10, CTPS1, UFL1, PCDH10, BTF3, KARS1, CDC50A, EPPK1, MSH2, PDIA3, ASPRV1, ZMYM2, RTF2, MYO5C, PCDHB16, BCAM, KHDRBS1, IDI1, CSRP1, RPA1, LTBP1, PCDHGB5, C1orf159, ALYREF, ZZEF1, FANCI, UBA1, RPL6, M6PR, HSPH1, DARS1, PYCR1, PGD, RPS3A, POP1, CYFIP1, LGALS7, ERBB3, BPTF, PNP, GREB1, THBS1, CD46, RPL13A, RPS17, CELSR1, MYL6, TIMM50, IQGAP1, SLC16A7, SLTM, MCM2, NT5E, HLCS, RER1, RPL22, RAB7A, RPS15A, SPINT1, DEK, RTN4RL1, CGN, JUP, DCTN2, STC2, SNRNP200, BTN2A1, ROCK1, PRKAA1, ACOT8, DLAT, TMEM9, U2SURP, GPC1, SUPT5H, DLST, SLC25A5, SIGIRR, GLRX3, TMEM205, PRPF6, ITGA3, SRP9, EDC4, PPP1R12A, TUBB4B, AKAP8, PTPN1, PDS5A, UQCRC2, ARPC2, NUCB1, HNRNPUL2, ARRDC1, FEN1, BMPR2, NMD3, ARPC3, PFN1, RELA, S100A8, SDK1, ADAMTS19, PTGES3, PTBP3, PABPC1, KIF23, TRA2B, CORO1C, DHX36, TOP1, TMPO, HNRNPK, SLC7A6, UBAP2L, ECH1, RPL34, NPY1R, ATRN, BAG3, DNAJC7, UBR4, GRB2, CDC37, CAST, TXNDC5, PIP4K2C, ELOC, DBN1, EPHA7, RTRAF, RPN2, CBR1, LLGL2, BAZ1B, NECTIN4, DERL1, NLGN2, EFNB3, IL13RA1, BIRC6, CPNE3, USP10, PLEC, RET, BOLA2, SEZ6L2, HNRNPL, TLR2, XPO7, COL5A1, RPS27, CNNM4, PCDHGC3, GGCT, HIP1R, EPHB2, EEF2, CDIPT, KDELR1, ZYX, PDIA6, SLC31A1, CNNM2, ELFN1, RAB10, ATP2B1, GAPVD1, MAVS, IQGAP3, PCNA, SRPRB, FUS, RPS3, NPEPPS, DDX23, RCN2, ROBO1, HACD3, INSR, PGK1, FBL, RRP12, UPF1, DDX42, ULBP3, ARG1, SERPINB3, PCDHB8, NME1, POLR2A, UGDH, INPPL1, ERBB2, SNRPD1, PLXNA3, EPS15L1, SLIT2, MUC1, MMP17, G3BP1, TRPM4
